Paper: PMC6167820
Source: Rummagene, which extracts columns of genes from supplementary tables. Genes are given as human symbols even where the study used another organism, and not in the table's order.

Column: 13014_2018_1129_MOESM6_ESM.xlsx-Sheet1-Supplementary_Table_3_List_of_TaqMan_Gene_Expression_Assays
Caption: 89 annotated protein coding genes (PCG) and 78 long non-coding RNAs (lncRNAs) (Additional file **6**)  Table S3. List of TaqMan Gene Expression Assays used for validation (XLSX 9 kb)
Genes (10): A1CF ACTB APOA1 CHEK2 IDO1 MAP3K4 MCM6 MMP14 NSD3 XRCC2

Column: 13014_2018_Article_1129.nxml--Gene_Symbol
Caption: of pre-RT tumour samples (NA = 60) using an orthogonal assay (qRT-PCR). Ten genes (CHEK**2**)  Gene expression analysis by qRT-PCR in an independent subset of 42 LABC tumor samplessdAPOA1CHEK2IDO1MAP3K4MCM6MMP14ST3GAL4WHSC1L1XRCC2
Genes (9): APOA1 CHEK2 IDO1 MAP3K4 MCM6 MMP14 NSD3 ST3GAL4 XRCC2
